Paper: PMC5756825
Source: Rummagene, which extracts columns of genes from supplementary tables. Genes are given as human symbols even where the study used another organism, and not in the table's order.

Column: ECE3-8-572-s010.xlsx-Table_S7-Gene
Caption: per‐sample basis (Fig. S2a; Table S6) and on a per‐locus basis (Fig. S2b; Table **S7**)  Click here for additional data file
Genes (97): IRF6, CD80, IRAK1, IL23A, TLR9, NOD1, TLR6, CASP4, LY96, NOD2, IL1A, IL4, TLR2, IL10, IL12RB1, CSF2, IL12A, CD28, MAPK8, IFNGR1, C3, CXCL8, B2M, IRF3, STAT1, C5AR1, IL5, CAMP, CCR6, TAP1, RELA, CCL3, TYK2, DCTN2, TRAF6, TLR5, IL18, HLA-DPB1, RORC, CCR4, IL13, IFNB1, TNF, IL6, IRAK4, IL1R1, ICAM1, IL12B, LTB, CXCR3, RIGI, TLR8, FASLG, MX1, CD40LG, TLR1, STAT6, TLR3, NFKB1, FOXP3, JAK2, CCL5, NLRP3, RAG1, SLC11A1, TBX21, IL17A, IL12RB2, IL1B, CD86, TICAM1, LYZ, MYD88, CD209, CD40, IL2, MAPK1, MPO, NFKBIA, IRF7, LBP, TLR7, LTA, GATA3, IL23R, CXCL10, CCL2, TRAF3, IL15, CD8A, TLR4, CCR8, CRP, IKBKG, STAT3, CCR5, ITGAM

Column: ECE3-8-572-s005.xlsx-Table_S2-Gene
Caption: We compiled a list of candidate immune genes (Table **S2**)  Click here for additional data file
Genes (99): CD209, MX1, CXCR3, C3, GATA3, CASP4, IL13, CFB, NOD1, CCR6, TLR8, IL12RB2, DCTN2, TNF, NFKB1, IL12B, LY96, FOXP3, CCL3, JAK2, FASLG, CCR5, CD40, RELA, TLR5, CRP, RORC, NLRP3, SLC11A1, IL17A, RAG1, TLR3, NOD2, C5AR1, B2M, IL6, IFNB1, CD8A, STAT3, TICAM1, STAT6, TYK2, IL5, IRF6, LTB, CD80, IFNGR1, HLA-DPB1, IL4, LBP, LTA, IL1R1, IL12A, CCL5, CCR8, CSF2, ITGAM, MYD88, CCL2, TAP1, CAMP, IL10, STAT1, LYZ, TLR7, TLR4, TRAF6, TBX21, IL12RB1, IL2, IL15, MAPK8, TRAF3, IRAK1, CD40LG, RIGI, NFKBIA, ICAM1, IL23R, CD28, CXCL8, C2, TLR9, TLR2, CCR4, IRF7, IL1A, IL23A, IL18, CD86, IL1B, MAPK1, TLR1, CXCL10, IRF3, TLR6, IRAK4, IKBKG, MPO

Column: ECE3-8-572-s011.xlsx-Table_S8-Gene
Caption: outliers under directional selection using lositan and outFLANK (FDR < 0.05; Figure 2a; Table **S8**)  Click here for additional data file
Genes (97): TRAF3, JAK2, TLR6, CRP, NFKB1, CASP4, FASLG, IL17A, RORC, CCR8, CD86, TICAM1, MX1, NFKBIA, HLA-DPB1, CCL5, B2M, RIGI, LY96, CD40LG, TLR2, NLRP3, IL1R1, TLR8, CCR6, IRF6, STAT6, TYK2, FOXP3, DCTN2, IL1A, IFNB1, C2, CAMP, IRF3, TRAF6, IL12RB1, CD80, CD8A, TLR9, CCL2, CD209, IRAK4, TLR5, IL12RB2, IL23R, IL6, RAG1, ICAM1, LBP, TLR7, LTA, GATA3, IL2, MAPK1, STAT3, CFB, CCL3, C5AR1, C3, IL23A, IL12A, IRF7, IL13, IKBKG, CSF2, TLR3, TAP1, IFNGR1, CD28, NOD1, IL4, LTB, IRAK1, LYZ, IL10, SLC11A1, MYD88, IL18, IL15, IL12B, CD40, RELA, IL5, CCR5, MPO, TBX21, MAPK8, IL1B, CXCL8, TLR1, NOD2, ITGAM, TLR4, CXCL10, STAT1, TNF

Column: ECE3-8-572.nxml--Gene
Caption: We used the mapped reads from 3**2**  Directional outliers detected by lositan and outFLANK analyses (FDR < 0.05)C3CRPDLA‐DMAIL10IL23RITGAMNLRP3TLR7
Genes (7): C3, ITGAM, CRP, IL10, NLRP3, TLR7, IL23R
